Gene lists read by software from the paper's tables and supplementary files (Rummagene). Names were converted to human gene symbols, whatever the organism studied; row order is not kept.

Genes (6): CD47, FLT3, BCL2, IDH1, IDH2, IL3RA
Column: 11912_2024_Article_1503.nxml-Table_1-Target; 11912_2024_Article_1503.nxml-Table_2-Target

Paper: PMC11021231
